Gene lists read by software from the paper's tables and supplementary files (Rummagene). Names were converted to human gene symbols, whatever the organism studied; row order is not kept.

Genes (1045): SEC61B, APLP2, TCF7L2, IRAG2, CYB561A3, RPS29, ZFAND5, GZMM, HMGN1, EIF1B, RELT, ANKRD12, HSPA5, MEGF9, CST7, LMNA, COXFA4L3, SPCS1, LDHB, LY96, PSME2, DDX60L, MARCHF1, SRP72, LGALS2, GADD45B, CERS6, RPL10A, GSTP1, CD63, RPL9, NME1, ABI3, CHMP1B, ADA2, CENPF, ZC3HAV1, CAMK4, BIRC5, MAPKAPK3, PSMA6, CALR, NINJ1, LGALS1, CEP78, H2AC14, HM13, RPS20, SAMD3, CPVL, PIK3AP1, RIPK2, TUBB, SUSD1, APOL6, CCDC50, TSC22D3, LTB, SSB, PAK1, SSR4, VIM, TYMS, EIF2S2, ITGAL, PARP14, TMIGD2, NASP, S100A6, PTGDS, HK3, BST1, DERL3, CD36, ANP32B, LYN, TXNDC15, SEPTIN6, AQP9, VSIR, TPT1, CBX3, ATP5MC3, TIPARP, RPL27, NCOR2, RUBCNL, MYBL2, IL7R, RPLP2, CCT4, SMC2, PIM3, TMED2, SYNE2, CUX1, PPIB, LTA4H, IRAK3, CYBA, DNAJC3, CD8B, MLEC, SRGN, COX8A, ATF3, CALHM6, KDM1B, ITM2C, RPS10, XRCC5, BST2, STAT2, OXNAD1, PPP2R5C, IFIT1, CD14, ZEB2, SPCS2, LILRA4, TMED9, CD86, SPOCK2, LAIR1, PDE4D, NAP1L1, SDF2L1, RPL36, SIDT2, UBB, SLC44A1, COX6C, RNASET2, MS4A6A, MXD1, SLC38A1, VEGFB, ALDH2, GCA, PEBP1, CARD16, SULT1A1, IER3, ERH, EZH2, LGALS3, CD3E, SAMHD1, TMEM156, IGLL5, LYST, TLR7, HBEGF, RAB31, FCGR3A, VAMP5, CEBPD, PLBD1, VAMP8, RPS23, CLEC12A, FGFBP2, CXCL16, RUNX2, DAD1, PSMB2, TCF7, RRM1, RNF130, C1orf162, IFT57, DIPK2A, TNFAIP3, RHOC, EIF4A3, PNPLA8, ARAP2, STX11, ARL6IP1, RPL27A, UBE2L6, ZDHHC17, CCND2, NBPF10, HSPD1, DTX3L, KLRD1, GZMH, PYCARD, SEL1L, USP1, MS4A1, IL32, PPT1, LEPROTL1, HSBP1, CD2, RPL41, PTPN6, KLF10, SELENOS, LMNB1, IFI27L2, RPL12, H4C3, H2AZ2, JAK2, DUSP2, PHB1, CCDC88A, RPS27, RPL37, WARS1, RILPL2, RPL24, TIMP1, H2AZ1, SLC8A1, SERPINF1, INSIG1, ALG5, HCAR3, HSP90AA1, NKG7, IFITM2, CENPU, FCMR, CKS2, TRIM22, CASP1, PFN1, EHBP1L1, TC2N, ERP29, PLEKHO1, RPS3, SNRNP25, CALM2, CLEC2B, ATG101, CNPY3, HSP90B1, ASAH1, ATM, DUSP5, LDHA, STT3A, MZB1, THBS1, SLC31A2, MYDGF, RPS12, S100A4, LILRB1, LGMN, GZMK, IL6, COMT, SRSF3, VASP, ABLIM1, ITGAX, PILRA, C9orf72, TYROBP, KLF4, SINHCAF, BASP1, TRAT1, GBP1, XAF1, SIGLEC10, LILRB2, SEC61G, ADAM19, NPM1, CALU, SLC25A5, PTP4A2, TMX1, ALOX5AP, RPL34, PLEK, CXCL2, COX7A2, XBP1, NT5C3A, CFL1, P4HB, CCL3L1, CRELD2, CD22, CD163, RBP7, ZFAT, THEMIS, TGFBR3, SH2D1A, CORO1A, TNFAIP2, GBP4, IL1B, SLBP, ICAM1, CDCA7L, P2RY13, ANXA2, CLEC10A, RGS1, CD79B, GLRX, PRXL2A, PLAUR, DUSP1, SIK1, RPS16, CLPTM1L, FCGRT, GRN, PRDM1, IRF8, SFT2D2, STAT1, RPA3, RTN3, TGFBI, CXXC5, ACSL1, YPEL5, SSR2, AQP3, SIT1, RGS19, CLINT1, ETS2, TXN, VCP, CD83, RASSF4, PLD4, PLXDC2, C19orf38, MCL1, PLPP5, SMC3, IFIT2, OST4, OSTC, LEF1, SUB1, TTC24, SNRPN, ROMO1, HNRNPD, TALDO1, RPL19, NAPA, PDE4B, GLUL, DMXL2, EGR1, KLRF1, ZAP70, NRIP1, CD302, CCL5, MAPKAPK2, CDK2AP2, DUSP6, GNG2, COTL1, MNDA, NAGK, PARP9, SAMD9L, ATP5PF, SNRPG, TSPAN3, TNF, MTPN, H2AC17, IFNG, FGL2, LCP2, ZNF267, ARL4C, UNC119, RPS25, FGD2, MCM5, CD3D, TXNIP, RPS27A, OPTN, DAPP1, MBP, NDRG2, NOPCHAP1, PLP2, ERLEC1, TRAM1, MYD88, HMOX1, HMGB1, PARP1, PHACTR1, FCGR1A, GNG7, HLA-DMA, HAP1, RPL23A, SYNE1, MAP3K8, GNL3, SPCS3, CX3CR1, PRDX1, GPR65, PPM1G, HLA-DPB1, SSR3, RHOH, CFD, USO1, MAFB, DOCK5, CD55, CTSL, NUCKS1, TMEM176B, COX5A, IFI27L1, SLC11A1, NHERF1, S100A8, LCK, G0S2, DEK, SARAF, RIN2, SIVA1, RABGAP1L, FKBP11, IRF1, RPL13, EHD1, CMPK2, PPP1R15A, LRRFIP1, CD2AP, CTSC, CALM3, APMAP, LAP3, IL1RN, IFIH1, TACC1, TMED10, IGSF6, SEPTIN7, NFKBIZ, CD7, CD38, ZFP36L1, LY6E, CFP, LRP1, RBL2, TCIRG1, CTSH, SNRPE, RPL11, HDAC1, LST1, NFKBIA, TCL1A, BLVRA, SATB1, RPL3, CD300E, TPD52, TNFSF13B, SPIB, DDIT4, NBN, ACTR3, C1QBP, SIGLEC1, RAD21, SCPEP1, PLSCR1, DNAJC9, ID2, IL13RA1, PRKDC, CLEC2D, IL2RG, EAF2, OASL, LSM3, C3AR1, SYNGR2, CTSW, HDAC9, CD68, NAMPT, HLA-DQA2, RRBP1, RIGI, RNF144B, ISG15, ANXA1, SMPD3, CMTM6, CPPED1, ASPH, HMGN2, CREG1, RNF213, CAPZA1, RGS18, CD19, LBH, GZMA, EIF2AK2, ZFP36L2, PTPRCAP, SNX10, TMEM109, CD247, CSF1R, GPX1, CYLD, PPA1, RPL23, FCGR2A, UBE2J1, LYAR, YWHAQ, SWAP70, MIF, FCER1A, H1-2, C5AR1, CD37, PLXNB2, SOX4, RPS3A, CCT2, HINT2, APOBEC3C, SUPT16H, RPS21, SLC2A6, CCL2, NCF2, MDFIC, PDIA6, JAML, CBR1, RPSA, NOP53, RNASE6, PSMB9, WIPF1, MCM6, IL3RA, PARP8, NR4A1, MYH9, NPC2, GAPDH, DCK, RBX1, HOPX, LMAN1, DBI, ACTB, HINT1, CST3, TRAF4, PRDX4, N4BP2, FTH1, HYOU1, PRKCH, CLIC2, MACF1, CALM1, ACTG1, ENAM, NAAA, UPP1, LYZ, CCT5, TMCO1, SGK1, SMC4, SLC7A7, RAC2, IDH2, JUP, RPL18, CARHSP1, TKT, GNLY, SCARB2, RPS4X, CPNE5, PRELID1, MAN1A2, TMT1A, SNRPB, NUCLEOLIN, FOXP1, ANXA5, SLC15A4, DNAJB1, CTSB, RNASE2, TMEM258, MID1IP1, ALCAM, APOBEC3A, TXNDC11, PPP1R14B, STMN1, PTPRE, SKAP1, KYNU, ADK, RPL35A, MTDH, RPL30, CNN2, PSMA4, ELL2, MX1, SEL1L3, RHOB, BID, SSRP1, ANP32E, GDI2, GGA2, PBXIP1, H1-4, RPN1, LPAR6, CD3G, SEC61A1, AIF1, CLEC4C, HLA-DRB1, TAGLN2, GBP2, CDKN1B, CCL3, CD8A, ST8SIA4, ADA, FKBP2, CIITA, HERC5, ATG3, IFITM1, LRRK2, JCHAIN, PPIA, ERN1, SRPRA, APOBEC3G, ATP2B1, RBBP7, PIK3IP1, NUP214, SVIP, MEF2C, GSTO1, MCM7, RSAD2, ITGB7, WDFY4, RPL14, SRP14, HCST, BCL11B, CLEC4E, MKI67, CD27, FFAR2, CMC1, HMGB2, S100A12, RPS28, TREM1, HSPE1, GPR183, H3-5, TSPO, SH3BP2, S100A11, KLRB1, LGALS9, B4GALT1, NOSIP, CANX, CD69, SERBP1, SCIMP, RABAC1, LY86, AP1S2, IRF4, NUCB2, CXCL1, SERPINB2, PAXX, ARID5B, EEF1B2, PTAFR, LILRA5, DPYSL2, IFI30, RPN2, SAMD4A, CD96, TPM2, N4BP2L1, TOMM7, RUNX3, PCLAF, HIGD1A, CCR1, EPRS1, SPINT2, DCPS, DNAJB11, CD82, NEXN, ZFP36, RPL10, CACYBP, AZIN1, SCO2, PTPRS, HNRNPF, RPL35, SERPINA1, PLAAT4, POLB, RPL13A, EVL, UGCG, SYK, SPTLC2, CCR7, LGALS3BP, SLC43A2, TLE5, CCL4L1, CXCL8, SOD2, PIK3R1, ATP5MC1, GAPT, PIM2, RORA, FTL, ITGAE, BLNK, IFITM3, POU2F2, ANXA6, VCAN, CTSD, RPS2, CD4, CCL4, TAGAP, MAN1A1, ATP5F1A, RPL22, CXCL10, CTSS, EEF1A1, BTN3A2, HLA-DRB5, FGR, RCAN3, NCOA3, MARCKS, TNFRSF21, CCDC167, STK17A, RPS18, C12orf75, FCER1G, IFI35, CD52, CD79A, CDKN1A, LILRA1, MT1E, HLA-DQB1, USF2, CNP, MS4A7, SLAMF7, RGS2, BANK1, CD164, MGAT4A, CD1C, SP110, STXBP5, FCN1, MTSS1, HLA-DPA1, OAS3, TIMM13, UQCRH, BCL2A1, HERPUD1, NDUFB9, RASGEF1B, ARHGDIB, TM9SF2, CLIC3, RPL39, RPLP0, LILRB4, ADGRE2, HLA-DQA1, ARF4, SAMD9, NMI, RPL38, SERPING1, RPS5, MYL12A, IFI44, COMMD6, RPL21, FLNA, CD300A, CSF3R, FOS, IFI6, EREG, SMIM14, TP53INP1, MT2A, ETS1, CXCR4, TMPO, CSTA, TNFRSF13B, TPM4, PSAP, SAMSN1, MCM4, TLR2, CLEC7A, GZMB, CDYL, ENO1, FOLR3, HDLBP, PTPN1, HSPA8, CLDND1, IRF7, MT-CO3, PCNA, TUBA1B, UQCRQ, UNC93B1, HCK, ATP5IF1, BCL11A, PSMA5, RRM2, RPL31, TIGIT, ITM2A, IFIT3, HIF1A, LILRA3, CAT, DNASE1L3, DNMT1, BIRC3, TNFRSF17, HLA-DRA, ANKRD22, ITGB1, MX2, SKA2, LITAF, SLA, PDIA4, RPS14, OFD1, SELENOH, HLA-DOA, RPS8, LRRC25, EDEM1, CIMAP1B, SERPINB9, NUSAP1, RPS15A, PAG1, IL6ST, GSN, EHD4, RPL22L1, SNRPF, CYBB, APOBEC3B, HNRNPA2B1, PRF1, SAT1, FAABTP, SPATS2, SLFN5, HLA-DQB2, RAN, CD59, TNFAIP6, SELL, PFKFB3, HCAR2, CEBPB, RPL4, TNFAIP8, RALGPS2, RPS13, SEC11C, H3-3B, DSTN, CYSLTR1, H1-0, CBX5, EPSTI1, RPL5, APP, TLR4, DAB2, C1QA, TNFRSF1B, NLRP3, DOCK8, HMGA1, P2RX1, CCDC186, POU2AF1, RPS6, SFT2D1, KDELR2, CDKN1C, CLU, CD99, BCL6, PGD, KCTD12, SRP54, TCF4, LAIR2, IFI16, ZNF706, SPI1, IFI44L, TYMP, PPM1K, SSR1, SNRPD1, BACH1, RPS6KA4, MANF, IDH3A, AHR, S100A9, DENND2D, NIBAN3, PYHIN1, RPL32, FLT3, RPS19, PTTG1, CIB1, MCM3, IFNGR1, H1-3, SPN, BHLHE40, TOB1, ZBP1, DUT, LMAN2, TNFSF10, IFNGR2, NCF1, CXCL3, IFI27, GIMAP4, SNRPD2, ATP5F1C, ISG20, CHCHD2, PEA15, PARK7, SRPRB, TP53I13, FCHSD2, PLAAT3, BLVRB, PTGS2, JAK1, TSPAN13, NUDT21, EZR, FPR1, SMC6, OAS1, MYOF, PLAC8, HLA-DMB, FEZ2, PSMB8, PPP1CA, GBP5, TENT5C, CD74, TOP2A, IFT25, H1-5, OAS2, DDOST, SECTM1, MPEG1, PIP4K2A, VMP1, OPN3
Column: 41591_2020_799_MOESM3_ESM.xlsx-Supplementary_Table_3-Supplementary_Table_3
Caption: known lineage markers and previously published datasets (Extended Data Fig. 1e,f and Supplementary Table **3**)  Supplementary Tables 3–10

Genes (26): RPL35A, RPL34, IFI6, SERPINB2, HLA-DQA1, IL7R, JUN, S1PR5, TNFAIP3, C1QA, TMEM123, RPS8, RPS14, SELL, NLRP3, GZMB, CX3CR1, FCGR3A, ISG15, IL32, RPS27, HLA-C, TUBA1B, B2M, IFITM3, ZRANB2
Column: 41591_2020_799_MOESM3_ESM.xlsx-Supplementary_Table_4_P1-Unnamed_1
Caption: known lineage markers and previously published datasets (Extended Data Fig. 1e,f and Supplementary Table **3**)  Supplementary Tables 3–10

Genes (26): KLRD1, ID2, GZMH, RGS2, RPS12, HLA-DPA1, S100A6, LTB, IFI44L, SYNE2, MX1, RPL13A, RPS6, KLF6, PPP1R15A, H2AC14, ISG15, HERC5, EIF2AK2, NAP1L1, RPL30, S100A4, RPS18, NDRG2, LYZ, MACF1
Column: 41591_2020_799_MOESM3_ESM.xlsx-Supplementary_Table_4_P1-Unnamed_2
Caption: known lineage markers and previously published datasets (Extended Data Fig. 1e,f and Supplementary Table **3**)  Supplementary Tables 3–10

Genes (22): FOS, RPS6, STMN1, RPL34, RPL11, PDE4B, HERC5, IFI27, FTH1, IFI44L, CIB1, C1QB, GNLY, MRPS18C, CDKN1C, NKTR, HLA-DPB1, IL6ST, HOPX, IFITM1, JUNB, ITGB1
Column: 41591_2020_799_MOESM3_ESM.xlsx-Supplementary_Table_4_P1-Unnamed_3
Caption: known lineage markers and previously published datasets (Extended Data Fig. 1e,f and Supplementary Table **3**)  Supplementary Tables 3–10

Genes (26): DENND3, TMSB10, RPL4, SMCHD1, H4C3, C1QC, MS4A1, THBS1, IFIT3, STXBP5, PRSS23, JUNB, LGALS1, LY6E, IFI27, HLA-DRA, RPL34, RPLP2, RPS13, IFITM3, VIM, B2M, TMSB4X, TPT1, NFKBIA, XAF1
Column: 41591_2020_799_MOESM3_ESM.xlsx-Supplementary_Table_4_P1-Unnamed_4
Caption: known lineage markers and previously published datasets (Extended Data Fig. 1e,f and Supplementary Table **3**)  Supplementary Tables 3–10

Genes (27): XAF1, DUT, RHOC, RPS14, RPS12, RPS29, IER3, RNF213, TPT1, EPSTI1, DUSP1, MYL12A, IL7R, PTGS2, IFI6, ANKRD12, PRF1, CXCR4, CTSL, MX1, CD74, IFIT3, FGFBP2, RPS18, HLA-DQA2, RPL18A, RPL31
Column: 41591_2020_799_MOESM3_ESM.xlsx-Supplementary_Table_4_P1-Unnamed_5
Caption: known lineage markers and previously published datasets (Extended Data Fig. 1e,f and Supplementary Table **3**)  Supplementary Tables 3–10

Genes (27): GBP5, TNFAIP3, RPS15A, NKG7, TYMP, IFIT3, TSPYL2, TYMS, ITSN2, RPL13, MT-CO2, IFI27, RPL4, JUNB, CCL4, GNLY, CHD1, LY6E, DUSP2, ETS1, RPS5, RPS13, CD74, CCL3, XAF1, TCL1A, RSAD2
Column: 41591_2020_799_MOESM3_ESM.xlsx-Supplementary_Table_4_P1-Unnamed_6
Caption: known lineage markers and previously published datasets (Extended Data Fig. 1e,f and Supplementary Table **3**)  Supplementary Tables 3–10

Genes (27): MT-CO3, RPL31, NFKBIA, RPL27, GZMB, IRF7, RPL41, IFI44L, ZFP36, NKG7, RPS23, ITGA4, MTSS1, TNFSF10, FOS, DUSP2, S100A8, CD52, ITSN2, RPS6, FCGR3A, TOP2A, RPS21, DDX3X, RPL15, PRF1, ZFP90
Column: 41591_2020_799_MOESM3_ESM.xlsx-Supplementary_Table_4_P1-Unnamed_7
Caption: known lineage markers and previously published datasets (Extended Data Fig. 1e,f and Supplementary Table **3**)  Supplementary Tables 3–10

Genes (30): CXCR4, RPS29, H1-5, IFI6, MT-CO1, LGALS1, KLRF1, IFI27, RPL32, MT-CYB, RPS19, CD69, RPL19, CXCL3, IFI16, B2M, RPL35A, MT-ATP6, IFIT1, AHNAK, S100A8, HSPB1, SRGN, SMCHD1, RPL13A, IFIT3, DDX17, TNFAIP3, LY6E, RPS27
Column: 41591_2020_799_MOESM3_ESM.xlsx-Supplementary_Table_4_P1-Unnamed_8
Caption: known lineage markers and previously published datasets (Extended Data Fig. 1e,f and Supplementary Table **3**)  Supplementary Tables 3–10

Genes (26): MT-ND4, SAMD9L, PRSS23, IFITM3, PRRC2C, INSIG1, CCNL1, S100A9, RPL13, IFI27L1, FGFBP2, IL32, BCL2A1, RPLP1, CTSW, CXCL2, ZNF331, TUBB, IFI6, RPS19, ANXA1, MX1, PLPP5, RPS8, EEF1B2, RPL10
Column: 41591_2020_799_MOESM3_ESM.xlsx-Supplementary_Table_4_P1-Unnamed_9
Caption: known lineage markers and previously published datasets (Extended Data Fig. 1e,f and Supplementary Table **3**)  Supplementary Tables 3–10

Genes (25): LGALS2, XAF1, HMGB2, RPS2, PDE4D, BTG1, ICOS, GPR183, RPLP1, GOLGA4, RPS3, HLA-DQA1, CD2, MT-CO1, GZMH, KLRD1, ISG15, CCM2, TNF, FCRL3, IRF7, OAS1, RPS14, PIK3R1, EREG
Column: 41591_2020_799_MOESM3_ESM.xlsx-Supplementary_Table_4_P1-Unnamed_10
Caption: known lineage markers and previously published datasets (Extended Data Fig. 1e,f and Supplementary Table **3**)  Supplementary Tables 3–10

Genes (27): TMSB10, SOD2, H2AZ1, PLAUR, COTL1, NR4A2, HLA-DPA1, MAP3K8, RPLP0, S100A10, IFI44L, FOS, IFIT1, GZMB, LMNA, RPS4X, CCL5, RPLP2, RPL21, OAS2, RPL32, NFKBIA, ISG20, IL7R, IFI44, BOD1L1, MT-ND2
Column: 41591_2020_799_MOESM3_ESM.xlsx-Supplementary_Table_4_P1-Unnamed_11
Caption: known lineage markers and previously published datasets (Extended Data Fig. 1e,f and Supplementary Table **3**)  Supplementary Tables 3–10

Genes (27): RPL41, FCGR3B, ITGAX, KMT2E, ID2, NCOR2, LGALS3, LPAR6, TPT1, RPS14, IFIT1, RPS23, FOSB, PIK3R1, RPS2, RPLP1, G0S2, GNPTAB, MT-ND5, RRM2, SRGN, OAS3, IFITM1, ADGRG1, IFIT2, JUN, CD79B
Column: 41591_2020_799_MOESM3_ESM.xlsx-Supplementary_Table_4_P1-Unnamed_12
Caption: known lineage markers and previously published datasets (Extended Data Fig. 1e,f and Supplementary Table **3**)  Supplementary Tables 3–10

Genes (26): RPL21, S100A9, RPL11, TOB1, CHD1, IFIT1, RPS8, RPL34, RPLP2, YBX3, TIGIT, TYROBP, TMPO, ARID5B, HERC5, CXCL8, IFI44L, FCGR3A, RSAD2, ZEB2, PLSCR1, RPL27A, MT-ATP6, HLA-DRB1, SESN3, RPS23
Column: 41591_2020_799_MOESM3_ESM.xlsx-Supplementary_Table_4_P1-Unnamed_13
Caption: known lineage markers and previously published datasets (Extended Data Fig. 1e,f and Supplementary Table **3**)  Supplementary Tables 3–10

Genes (26): OAS2, RPS6, CD247, IL1B, ZNF90, PTGER4, NUSAP1, TMSB4X, CPVL, MX1, IL4R, RPL35A, ALOX5AP, MT2A, JUN, GNLY, MT-ND1, S100A8, ACTG1, RPS21, SP110, RABEP2, BHLHE40, RPL19, EZR, CCNL1
Column: 41591_2020_799_MOESM3_ESM.xlsx-Supplementary_Table_4_P1-Unnamed_14
Caption: known lineage markers and previously published datasets (Extended Data Fig. 1e,f and Supplementary Table **3**)  Supplementary Tables 3–10

Genes (25): CITED2, RPS3, RPS13, NFKBIA, FOSB, PRSS23, CCL5, RSAD2, RPS12, B2M, MT-CO3, SAMD9, HLA-DMA, RPS11, ACTB, RPL31, TNFRSF1B, GPRIN3, ICAM2, KLRC2, PCLAF, MT-ND4, RORA, NFKBIZ, MT-ATP8
Column: 41591_2020_799_MOESM3_ESM.xlsx-Supplementary_Table_4_P1-Unnamed_15
Caption: known lineage markers and previously published datasets (Extended Data Fig. 1e,f and Supplementary Table **3**)  Supplementary Tables 3–10

Genes (26): RGS1, SAMD9L, PARP9, RPL36, ITGB1, ZFP36, MT-ND1, CD14, PRP4K, TXNIP, PLSCR1, GIMAP4, RPS2, LGALS1, RPL13, RPS27A, CST3, PID1, RPS3, BIRC3, RPS15A, RPS28, MKI67, MT-CYB, SYK, PFKFB3
Column: 41591_2020_799_MOESM3_ESM.xlsx-Supplementary_Table_4_P1-Unnamed_16
Caption: known lineage markers and previously published datasets (Extended Data Fig. 1e,f and Supplementary Table **3**)  Supplementary Tables 3–10

Genes (22): MT-ND2, LTB, RGCC, RPS23, RPLP1, MT-CO2, ANKRD36, IFI27L2, RPS18, TIPARP, MNDA, IFITM1, RPL36, MX1, RPL37, PLEK, RPL31, CLEC10A, IL7R, BACH2, DEK, HLA-B
Column: 41591_2020_799_MOESM3_ESM.xlsx-Supplementary_Table_4_P1-Unnamed_17
Caption: known lineage markers and previously published datasets (Extended Data Fig. 1e,f and Supplementary Table **3**)  Supplementary Tables 3–10

Genes (22): RPL17, GZMB, IFI27, EZR, SMC4, GATA3, FCN1, NBEAL1, B2M, TPT1, NAMPT, MT-ND4, EFHD2, DAPP1, RPS12, CDKN1A, RPL14, CD74, MT-CO1, TMSB10, BIRC3, RPS8
Column: 41591_2020_799_MOESM3_ESM.xlsx-Supplementary_Table_4_P1-Unnamed_18
Caption: known lineage markers and previously published datasets (Extended Data Fig. 1e,f and Supplementary Table **3**)  Supplementary Tables 3–10

Genes (19): CST7, RPL4, RPL10L, SGK1, IL1RN, RPLP0, ID1, EPSTI1, DUSP2, MT-ND4, PIK3R1, RPS27A, TMSB10, STAT1, RPS15A, H3C2, KLRD1, SOS1, HLA-DPB1
Column: 41591_2020_799_MOESM3_ESM.xlsx-Supplementary_Table_4_P1-Unnamed_19
Caption: known lineage markers and previously published datasets (Extended Data Fig. 1e,f and Supplementary Table **3**)  Supplementary Tables 3–10

Genes (17): FTH1, NBEAL2, NR4A2, RPL13, GNLY, RPS6, GADD45B, RPL18A, CTSW, ISG15, OAS1, CENPU, GZMA, RPL34, CST7, RPS20, RPL27
Column: 41591_2020_799_MOESM3_ESM.xlsx-Supplementary_Table_4_P1-Unnamed_20
Caption: known lineage markers and previously published datasets (Extended Data Fig. 1e,f and Supplementary Table **3**)  Supplementary Tables 3–10

Genes (17): RPLP0, RPL37A, FGR, HLA-C, RPS8, SAT1, KMT2E, TYROBP, MT-CO3, GZMK, SYNE2, SENP6, MEGF9, PTMA, LIMS1, XAF1, RPS19
Column: 41591_2020_799_MOESM3_ESM.xlsx-Supplementary_Table_4_P1-Unnamed_21
Caption: known lineage markers and previously published datasets (Extended Data Fig. 1e,f and Supplementary Table **3**)  Supplementary Tables 3–10

Genes (16): RPL30, NFKBIA, RPL15, RPS18, RFLNB, CEP78, PCNA, MT-CO2, HLA-E, CD52, ANXA1, CST7, CXCL10, IFI6, TPT1, MAF
Column: 41591_2020_799_MOESM3_ESM.xlsx-Supplementary_Table_4_P1-Unnamed_22
Caption: known lineage markers and previously published datasets (Extended Data Fig. 1e,f and Supplementary Table **3**)  Supplementary Tables 3–10

Genes (16): RPS2, IFI44L, SAMSN1, TBC1D15, CTSW, GRB2, CCNA2, RPS3A, MT-ATP6, RPS16, PTPRCAP, RPS6, RPS4X, IER2, TIAM1, MARCKS
Column: 41591_2020_799_MOESM3_ESM.xlsx-Supplementary_Table_4_P1-Unnamed_23
Caption: known lineage markers and previously published datasets (Extended Data Fig. 1e,f and Supplementary Table **3**)  Supplementary Tables 3–10

Genes (15): REL, MAFB, RPS25, RNF19A, CD96, IFITM3, SMC2, ZFP36, RPS11, RPS27A, RPL32, SLC2A3, MT-ND2, IFI30, RPLP2
Column: 41591_2020_799_MOESM3_ESM.xlsx-Supplementary_Table_4_P1-Unnamed_24
Caption: known lineage markers and previously published datasets (Extended Data Fig. 1e,f and Supplementary Table **3**)  Supplementary Tables 3–10

Genes (13): PELI1, LY6E, KLRB1, RPS3, IFITM2, RPL34, UBC, FOLR3, TK1, MT-CO1, RPL3, F13A1, TYMP
Column: 41591_2020_799_MOESM3_ESM.xlsx-Supplementary_Table_4_P1-Unnamed_25
Caption: known lineage markers and previously published datasets (Extended Data Fig. 1e,f and Supplementary Table **3**)  Supplementary Tables 3–10

Genes (13): TYROBP, MT-ND5, RPS25, HOPX, IFI44, RPL11, RPS27A, SELL, IL2RB, ARAP2, KMT2A, RPL18, ITGB1
Column: 41591_2020_799_MOESM3_ESM.xlsx-Supplementary_Table_4_P1-Unnamed_26
Caption: known lineage markers and previously published datasets (Extended Data Fig. 1e,f and Supplementary Table **3**)  Supplementary Tables 3–10

Genes (12): PRF1, CD8B, JUN, OAS1, RPLP0, MT-CYB, LAPTM5, RPL26, HLA-B, RPL13A, POLI, KLRC1
Column: 41591_2020_799_MOESM3_ESM.xlsx-Supplementary_Table_4_P1-Unnamed_27
Caption: known lineage markers and previously published datasets (Extended Data Fig. 1e,f and Supplementary Table **3**)  Supplementary Tables 3–10

Genes (11): RPS19, MT-ND1, RPS25, IFIT3, C5AR1, HLA-DRA, FOS, ITK, RPS23, GNPTAB, CLEC2B
Column: 41591_2020_799_MOESM3_ESM.xlsx-Supplementary_Table_4_P1-Unnamed_28
Caption: known lineage markers and previously published datasets (Extended Data Fig. 1e,f and Supplementary Table **3**)  Supplementary Tables 3–10

Genes (7): SMIM14, RGS2, RPL10, RNF141, RPL32, CD8A, DUSP1
Column: 41591_2020_799_MOESM3_ESM.xlsx-Supplementary_Table_4_P1-Unnamed_29
Caption: known lineage markers and previously published datasets (Extended Data Fig. 1e,f and Supplementary Table **3**)  Supplementary Tables 3–10

Genes (6): RPS19, RPL32, ISG15, RPL35A, S100A12, ISG20
Column: 41591_2020_799_MOESM3_ESM.xlsx-Supplementary_Table_4_P1-Unnamed_30
Caption: known lineage markers and previously published datasets (Extended Data Fig. 1e,f and Supplementary Table **3**)  Supplementary Tables 3–10

Genes (6): RPS13, RPL10, DEFB1, CD72, RPL30, VCAN
Column: 41591_2020_799_MOESM3_ESM.xlsx-Supplementary_Table_4_P1-Unnamed_31
Caption: known lineage markers and previously published datasets (Extended Data Fig. 1e,f and Supplementary Table **3**)  Supplementary Tables 3–10

Genes (7): NIBAN1, HLA-DRB5, KLF6, NT5C3A, RPL13A, RPL27, RPS15A
Column: 41591_2020_799_MOESM3_ESM.xlsx-Supplementary_Table_4_P1-Unnamed_32
Caption: known lineage markers and previously published datasets (Extended Data Fig. 1e,f and Supplementary Table **3**)  Supplementary Tables 3–10

Genes (7): CEP152, RPL7, CLEC2D, CGAS, HBEGF, RPS18, RPS14
Column: 41591_2020_799_MOESM3_ESM.xlsx-Supplementary_Table_4_P1-Unnamed_33
Caption: known lineage markers and previously published datasets (Extended Data Fig. 1e,f and Supplementary Table **3**)  Supplementary Tables 3–10

Genes (5): RPS15A, TMSB4X, NCOR2, RBP7, CD8A
Column: 41591_2020_799_MOESM3_ESM.xlsx-Supplementary_Table_4_P1-Unnamed_34
Caption: known lineage markers and previously published datasets (Extended Data Fig. 1e,f and Supplementary Table **3**)  Supplementary Tables 3–10

Genes (5): CD3D, B2M, RPL31, MCEMP1, SELL
Column: 41591_2020_799_MOESM3_ESM.xlsx-Supplementary_Table_4_P1-Unnamed_36
Caption: known lineage markers and previously published datasets (Extended Data Fig. 1e,f and Supplementary Table **3**)  Supplementary Tables 3–10

Genes (23): GZMK, HLA-DPB1, CDKN1A, PTPN1, IL7R, LY6E, SLFN5, IFITM1, PDE4D, CXCR4, RPL13, GAPDH, EIF2AK2, CD3D, B2M, IFI6, S100A9, MX1, CXCL8, CREM, FLNA, RPL9, IFIT3
Column: 41591_2020_799_MOESM3_ESM.xlsx-Supplementary_Table_4_P2-Unnamed_1
Caption: known lineage markers and previously published datasets (Extended Data Fig. 1e,f and Supplementary Table **3**)  Supplementary Tables 3–10

Genes (24): TNFAIP3, S100A8, RPS6, RPS12, IL1B, CD52, PFN1, CXCR4, IFI44L, HLA-B, CALM2, GZMK, SMCHD1, PLK2, RPL24, IFI27, RPL5, SYNE1, TXNIP, FOSB, HLA-DPA1, PLEK, IFI44, ISG15
Column: 41591_2020_799_MOESM3_ESM.xlsx-Supplementary_Table_4_P2-Unnamed_2
Caption: known lineage markers and previously published datasets (Extended Data Fig. 1e,f and Supplementary Table **3**)  Supplementary Tables 3–10

Genes (22): MYOM2, CD27, RPL30, CD3G, S100A8, TNFAIP3, IFI16, RGS2, IFI44L, EPSTI1, OAS3, IFITM3, DUSP2, APMAP, G0S2, TPT1, CD74, RPS12, NR4A2, EIF4B, ZNF331, SIGLEC10
Column: 41591_2020_799_MOESM3_ESM.xlsx-Supplementary_Table_4_P2-Unnamed_3
Caption: known lineage markers and previously published datasets (Extended Data Fig. 1e,f and Supplementary Table **3**)  Supplementary Tables 3–10

Genes (23): RPL32, ACTG1, HLA-DRA, G0S2, XAF1, CXCL2, TMSB4X, IFI6, S100A4, IFITM2, PRF1, RPL30, ZFP36L2, MX1, LMNA, EPSTI1, IRAG2, RPLP0, RPLP2, LTB, SAMD9, ADGRG1, FOS
Column: 41591_2020_799_MOESM3_ESM.xlsx-Supplementary_Table_4_P2-Unnamed_4
Caption: known lineage markers and previously published datasets (Extended Data Fig. 1e,f and Supplementary Table **3**)  Supplementary Tables 3–10

Genes (23): RPL27, SYK, EREG, IFI44, CCL4, NR4A2, RGS2, LY6E, STAT1, RPS23, HLA-C, JUN, ZFP36L2, LTA4H, C1QA, XAF1, HLA-DQA1, SAMD9L, SP100, PSAP, KLRD1, CLDND1, RPS8
Column: 41591_2020_799_MOESM3_ESM.xlsx-Supplementary_Table_4_P2-Unnamed_5
Caption: known lineage markers and previously published datasets (Extended Data Fig. 1e,f and Supplementary Table **3**)  Supplementary Tables 3–10

Genes (23): DUSP2, IFI16, NR4A3, CD69, CXCL8, CTSW, SMIM14, RPLP0, CALHM6, RPLP1, ISG15, B2M, KLRB1, EIF2AK2, SOD2, RPS23, HLA-DRB1, TPT1, FTH1, RPS18, GNLY, S100A8, S100A6
Column: 41591_2020_799_MOESM3_ESM.xlsx-Supplementary_Table_4_P2-Unnamed_6
Caption: known lineage markers and previously published datasets (Extended Data Fig. 1e,f and Supplementary Table **3**)  Supplementary Tables 3–10

Genes (22): RPS27A, CD83, RPL9, IFI44L, PLAUR, TPT1, CD69, RPS6, HLA-DQB1, RGS1, CCL5, SAMD9L, JUNB, CST7, CCR7, IFI6, IFIT1, RPL35A, RPS18, FCGR3B, IFI44, IFITM1
Column: 41591_2020_799_MOESM3_ESM.xlsx-Supplementary_Table_4_P2-Unnamed_7
Caption: known lineage markers and previously published datasets (Extended Data Fig. 1e,f and Supplementary Table **3**)  Supplementary Tables 3–10

Genes (25): LEF1, XAF1, NKG7, ZNF331, LMNA, RPL5, PABPC1, RPL13A, IFITM1, RPL15, RPS19, SP100, IFIT3, RPL9, CIB1, NFKBIA, CXCL8, SYNE1, PTGS2, BCL2A1, OAS1, RPS13, LYZ, RPS11, RSAD2
Column: 41591_2020_799_MOESM3_ESM.xlsx-Supplementary_Table_4_P2-Unnamed_8
Caption: known lineage markers and previously published datasets (Extended Data Fig. 1e,f and Supplementary Table **3**)  Supplementary Tables 3–10

Genes (21): TCF7L2, TPT1, LY6E, FOS, RPS3A, CXCL3, IL1B, EIF2AK2, PARP9, FGFBP2, RPL35A, STAT1, RPS6, PDE4B, HOPX, IFI6, CLEC10A, NAMPT, FTH1, TMSB10, B2M
Column: 41591_2020_799_MOESM3_ESM.xlsx-Supplementary_Table_4_P2-Unnamed_9
Caption: known lineage markers and previously published datasets (Extended Data Fig. 1e,f and Supplementary Table **3**)  Supplementary Tables 3–10

Genes (23): PIK3R1, RPS27, ARL4C, IFI16, CD74, JUN, GPR183, SLFN5, RPS27A, RPS12, EIF2AK2, LY6E, ZNF331, IFI44L, NAP1L1, THBS1, S100A9, GZMB, CCL4, LTB, DUSP1, IFIT2, ID2
Column: 41591_2020_799_MOESM3_ESM.xlsx-Supplementary_Table_4_P2-Unnamed_10
Caption: known lineage markers and previously published datasets (Extended Data Fig. 1e,f and Supplementary Table **3**)  Supplementary Tables 3–10

Genes (26): S100A6, GZMH, DERL3, SAT1, RPL10, STAT1, RPS29, CXCL8, EIF2AK2, NR4A2, SRGN, GZMA, RPL13A, RPL27, CCL3, CD52, GPR183, XAF1, IFI44L, EPSTI1, RPS8, TNFAIP3, TXNIP, SLC4A10, HLA-DMA, TSPO
Column: 41591_2020_799_MOESM3_ESM.xlsx-Supplementary_Table_4_P2-Unnamed_11
Caption: known lineage markers and previously published datasets (Extended Data Fig. 1e,f and Supplementary Table **3**)  Supplementary Tables 3–10

Genes (19): ACTB, PDE4D, RPL31, KLRD1, B4GALT1, SAMD9L, PLAC8, RPL26, ISG15, CCL4, MX1, RPS13, NFKBIA, TNFAIP3, RPL13, MS4A7, RPL32, SAT1, G0S2
Column: 41591_2020_799_MOESM3_ESM.xlsx-Supplementary_Table_4_P2-Unnamed_12
Caption: known lineage markers and previously published datasets (Extended Data Fig. 1e,f and Supplementary Table **3**)  Supplementary Tables 3–10

Paper: PMC7237067 (part 1 of 4)
